Paper: PMC10998451
Gene lists read by software from the paper's tables and supplementary files (Rummagene). Names were converted to human gene symbols, whatever the organism studied; row order is not kept.

Column: fendo-15-1297614.nxml-Table_1-Gene
Genes (55): GALNT3, CYP2R1, FAM111A, SOX3, ALPL, CNNM2, CYP24A1, FXYD2, CCND1, CLDN16, CDKN1A, MEN1, AIP, TRPS1, PRKAR1A, GCM2, SLC34A1, CDC73, PTH, CASR, CDKN2B, ACVR1, CDKN1B, HOXD13, EXT1, ZFX, DMP1, VDR, PHEX, PTHLH, SLC34A3, CREB1, CTNNB1, NEBL, AIRE, NHERF1, GATA3, AP2S1, ENPP1, CDKN2C, TBX1, PDE3A, FGF23, TBCE, STX16, PTH1R, EZH2, HDAC4, GNAS, GNA11, CLDN19, PDE4D, RET, TRPM6, CYP27B1

Column: fendo-15-1297614.nxml-Table_2-Genes_affected; fendo-15-1297614.nxml-Table_3-Gene_affected
Genes (11): CASR, NHERF1, SLC34A1, SLC34A3, TBX1, CYP24A1, GCM2, AP2S1, ALPL, VDR, NEBL
